Paper: PMC5484497
Source: Rummagene, which extracts columns of genes from supplementary tables. Genes are given as human symbols even where the study used another organism, and not in the table's order.

Column: pone.0179881.s005.docx-0-Gene_symbol
Caption: mapped reads of 38,253,898 per sample (S1 Fig). To validate the sequencing data, primers (**S1 Table**)  Forward and reverse primers used for qPCR.(DOCX)  Click here for additional data file
Genes (14): CD96 CSPG4 ESPN FMNL2 GAPDH GZMM IFI6 KLRK1 LY6E MX2 PRF1 PRNP PXYLP1 TXNDC5

Column: pone.0179881.s007.xlsx-735_DEGs-Upregulated
Caption: a p-value cut-off < 0.05, 735 genes were differentially expressed between the two genotypes (**S1 File**)  Differentially expressed genes (735 genes).(XLSX)  Click here for additional data file
Genes (539): A2ML1 ABCA9 ABCC4 ABI2 ACKR5 ACOXL ADAD1 ADAMDEC1 ADAT2 ADCY2 ADRA1D ADRA2A AFAP1L2 AFG2B AGL AGRN AHNAK2 AK2 AKAP6 AKAP7 AKR1B1 ALDH3B1 ANKRD28 ANKRD45 ANKUB1 ANO9 ANP32E APBB1 APBB3 APLP2 APOD APOE AQP1 AQP3 ARHGAP18 ARHGAP32 ASZ1 ATP1A2 ATP1A3 ATP4A ATP6V1E2 ATP7B ATP8B3 ATXN3 AURKC B3GAT3 BABAM2 BCAN BCAS3 BCL2L12 BDH2 BEND4 BOC BTBD3 BTN2A1 C1QTNF1 C1R C5AR2 C7 CA3 CACNA2D1 CADPS CAMK2A CAMK2B CAMKV CAMSAP3 CAPN3 CASP7 CBLN3 CCDC14 CCDC148 CCDC39 CCDC8 CCDC87 CCDC90B CCL5 CCM2L CCN1 CCN2 CCS CD300LF CD38 CD69 CD82 CD96 CDC25B CDC42EP1 CDH17 CDHR5 CDK5R2 CDS1 CENPW CFAP65 CHCHD7 CHD9 CHGB CHN1 CHRDL2 CHRM5 CIAO3 CILP CIRBP CLDN11 CLEC4E CLEC4F CLEC7A CLU CMPK2 CNOT6 CNTD1 COL12A1 COL1A1 COL5A2 COL6A1 COLEC12 CPLX2 CPM CPS1 CPZ CR2 CREM CRISPLD1 CRISPLD2 CRMP1 CRYAB CRYBB1 CRYZL1 CSPG4 CXCL14 CXCL6 DAW1 DCTN3 DCUN1D1 DEUP1 DGKI DHDH DHODH DHX40 DHX58 DIRAS3 DKK3 DLG2 DMD DOCK3 DOCK6 DOK6 DPP6 DPP8 DRAM1 DRC11 DRC8 DSEL DTWD1 DTWD2 DUSP18 DYNC1I1 ECSCR EGFL7 EHHADH EIF4E3 ELAPOR1 ELL2 ELL3 ELOVL1 ELOVL6 ELP3 ENTPD1 EPB41L3 EPSTI1 ERC1 ESPN F2R FAM111B FAM120B FBXL5 FBXL7 FBXW7 FCAMR FCRL2 FEM1C FEZ1 FGF18 FMNL2 FMO2 FMR1 FOLR2 FOXG1 FOXP1 FRMD4B FRMD6 GABRA5 GABRB3 GAD1 GADL1 GALNT9 GARIN1A GBF1 GCSH GFAP GFOD2 GGT7 GH1 GINS3 GJA1 GLS2 GPNMB GRM3 GTF2E2 GTF2H3 GTSF1 GUK1 GZMM HBM HEMGN HERC5 HID1 HIPK4 HIRIP3 HNRNPR HOMER3 HOPX HSF2BP HSPA6 HSPG2 HTRA1 HYKK IFI44 IFI44L IFI6 IFIH1 IFIT1 IFIT2 IFIT3 IFIT5 IFT56 IGFBP2 IHH IL17F IL17RB IL1R2 IL2 IL20RA IL20RB IMPG2 IRS1 ISG15 JKAMP KANK3 KBTBD4 KCND2 KCTD14 KLHDC1 KLRF1 KLRK1 KRT8 KSR2 KTN1 LAMA1 LAMP3 LARGE2 LARP6 LGR5 LIMA1 LRRC27 LTBP1 LTF LUM LY6E LYG2 LYPD1 MAB21L3 MACC1 MAG MAGIX MAK MAPK4 MAPKAPK5 MARK1 MEIOB MEP1B MGST3 MLF1 MMP13 MMP17 MNS1 MOBP MPEG1 MPO MPPE1 MPZ MS4A3 MTX2 MX1 MX2 MYCL MYH15 MYL12B MZB1 NAA11 NADK2 NARF NEB NEBL NEFH NEFL NIT1 NKTR NOMO1 NOX1 NPR3 NR0B1 NR2F2 NRAP NREP NRXN2 NT5C3A NT5DC1 NT5DC3 NT5E NTNG1 NTSR2 NUAK1 NUF2 NUP58 NXT1 OAS1 OAS2 OAS3 ONECUT2 OSBPL10 OSBPL3 OTUB2 P2RY12 PAM PAPLN PARPBP PCDH18 PCED1A PCOLCE PCSK4 PDE4C PDE6A PDLIM1 PDLIM5 PGPEP1 PHB1 PIGR PLAU PLD3 PLEKHF1 PLEKHG7 PLP1 PLXNA2 PPFIBP2 PPIL3 PRDM5 PRDX3 PRF1 PRNP PRP4K PRR16 PRRX1 PRXL2B PTDSS1 PTGR2 PTK6 PTP4A3 PTPN14 PTPRF PTPRN PTPRR PTPRZ1 PXK PXYLP1 QSOX1 QTMAN R3HDM2 RAB23 RABGAP1L RABGGTB RAD51B RAG2 RBBP8 RBM23 RBMS3 RCN1 RCN3 REEP1 REPS2 RGS16 RGS4 RHAG RHCG RIGI RMDN2 RNASE13 RNASEH2C ROS1 RPAIN RPL35A RPP38 RPRML RRAD RTKN2 RUNDC3B S100A3 S100A5 S100A7 SARDH SCD5 SCG2 SCGB1A1 SCIN SCRN3 SERPINC1 SERPINH1 SEZ6L SGCB SGCE SHANK1 SHF SHOC2 SIGLEC1 SIGLEC14 SLAMF6 SLC16A11 SLC1A2 SLC22A16 SLC27A3 SLC27A5 SLC2A11 SLC2A5 SLC35F1 SLC36A2 SLC38A1 SLC4A1 SLC6A1 SLC6A19 SLC6A4 SLITRK1 SMARCA1 SMIM15 SMIM20 SMIM3 SNAP25 SORBS1 SPAG16 SPARC SPARCL1 SPATA6L SPHKAP SSBP3 STRADA STS STX10 STX3 STXBP5 SUB1 SULT1C4 SULT4A1 SULT6B1 SV2B SVBP SVOP SYDE1 SYNPR SYT1 SYT13 SYT15 SYT2 SYT4 TACC2 TBC1D16 TBC1D4 TBP TCERG1 TDRD1 TF TFCP2L1 TFF2 THBD TIE1 TIFAB TIGIT TJP3 TLE1 TMC3 TMED5 TMEM102 TMEM130 TMEM14A TMEM216 TMIGD2 TMTC1 TMX2 TNFAIP8 TNFRSF17 TP63 TPCN1 TPPP TRAFD1 TRAK2 TRIM55 TRPS1 TRPV4 TSPAN12 TTF2 TTI1 TUSC3 TXNDC5 TYROBP UCHL1 UPB1 UPK1A UQCC5 VAX2 VNN2 VSNL1 VWA3B VWF WDR89 WNT5B WSB1 XAF1 XCR1 XG XKR8 ZBTB38 ZBTB43 ZCCHC4 ZDHHC2 ZFP92 ZFYVE1 ZKSCAN5 ZMAT3 ZNF404 ZNF438 ZNF544 ZNG1A

Column: pone.0179881.s006.docx-0-Gene_symbol
Caption: DEGs, of which 67 were upregulated and 60 were downregulated in the PRNPTer/Ter genotype (**S2 Table**)  Differentially expressed genes between PRNPTer/Ter (n = 8) and PRNP+/+ (n = 8) goats (127 genes).(DOCX)  Click here for additional data file
Genes (98): ABCC4 ADAMDEC1 ADGRE3 ADRA2A AGRN AHNAK2 ANKRD45 ANO9 APOL3 AQP3 ATP8B3 C1R C4BPA CASP7 CCDC14 CCDC8 CCL5 CD69 CD96 CDH17 CDHR5 CDS1 CLEC4E CLU CMPK2 CRISPLD2 CRYBB1 CSPG4 DEUP1 DHDH DOCK6 DRAM1 DTWD2 EHHADH ELAPOR1 EPB41L3 EPSTI1 ESPN F2R FADS2 FCRL2 FMNL2 FMO2 FRMD4B GPR68 GZMM HERC5 HTRA1 IFI44 IFI44L IFI6 IFIT1 IFIT3 IFIT5 IMPG2 ISG15 KLRD1 KLRF1 KLRK1 LAMP3 LGALS9 LY6E MARK1 METAP2 MX1 MX2 MYADM NOMO1 NT5E OAS1 OAS3 PARPBP PCOLCE PIGR PLAU PRF1 PRNP PRSS2 PXYLP1 RHCG RIGI RPL35A SERPINB3 SEZ6L SIGLEC1 SIGLEC14 SLC27A5 STS SULT1C4 TBC1D16 TFCP2L1 TIGIT TJP3 TPCN1 TRPV4 TXNDC5 XAF1 ZNF347
